Paper: PMC11612447
Source: Rummagene, which extracts columns of genes from supplementary tables. Genes are given as human symbols even where the study used another organism, and not in the table's order.

Column: 41467_2024_54727_MOESM1_ESM.pdf-8-Gene
Genes (12): HLA-DRB1, HLA-DQB1, MTLN, H2AC7, HLA-DQA2, SFTA2, TCF19, BAG6, BTNL2, CCHCR1, OR2B3, HLA-DOB

Column: 41467_2024_54727_MOESM1_ESM.pdf-8-Gene_1
Genes (12): OR2B3, SFTA2, BRD2, BTNL2, HLA-DRB1, HLA-DQB1, BAG6, MTLN, H2AC7, HLA-DOB, CCHCR1, TCF19

Column: 41467_2024_54727_MOESM1_ESM.pdf-8-Gene_2
Genes (13): BTNL2, H1-6, ZBTB22, PFDN6, ZNFX1, OR51M1, ZFP57, B3GALT4, SFTA2, OR2B3, HLA-F, ZSCAN16, WDR46

Column: 41467_2024_54727_MOESM1_ESM.pdf-8-Gene_3
Genes (10): ZFP57, H1-6, HLA-F, B3GALT4, WDR46, OR51M1, ADH1A, ZBTB22, ZSCAN16, PFDN6
